Gene lists read by software from the paper's tables and supplementary files (Rummagene). Names were converted to human gene symbols, whatever the organism studied; row order is not kept.

Genes (6): A1BG A1CF A2M A2ML1 A4GALT GGACT
Column: 12859_2021_4012_MOESM1_ESM.xlsx-RNA-seq_sample-NAME
Caption: contains 23,284 mRNAs/noncoding RNAs FPKM values and 2822 mature microRNAs log2-transformed miRNA expression of **1**  Additional file 1: Table S1. The data sample uploaded to the platform

Genes (9): AASS ABCB4 ABCB5 ABCC8 ACSM3 ADAM22 ADIPOR2 AGK AK2
Column: 12859_2021_4012_MOESM1_ESM.xlsx-interaction_sample-Unnamed_0
Caption: contains 23,284 mRNAs/noncoding RNAs FPKM values and 2822 mature microRNAs log2-transformed miRNA expression of **1**  Additional file 1: Table S1. The data sample uploaded to the platform

Genes (8): A4GNT AARSD1 ABCB6 ABCC12 ACSF3 ACVR1C ADIPOR2 AHCYL1
Column: 12859_2021_4012_MOESM1_ESM.xlsx-geneinfo_sample-Unnamed_0; 12859_2021_4012_MOESM1_ESM.xlsx-geneinfo_sample-external_gene_name; 12859_2021_4012_MOESM1_ESM.xlsx-geneinfo_sample-ensembl_gene_id
Caption: contains 23,284 mRNAs/noncoding RNAs FPKM values and 2822 mature microRNAs log2-transformed miRNA expression of **1**  Additional file 1: Table S1. The data sample uploaded to the platform

Genes (9): CDC6 CEP63 GLOD4 OPTN PNISR PNN RBMXL1 SLC25A17 STAU2
Column: 12859_2021_4012_MOESM2_ESM.xlsx-Sheet1-external_gene_name; 12859_2021_4012_MOESM2_ESM.xlsx-Sheet1-ensembl_gene_id
Caption: and the specific topological properties of the partial nodes are shown in Additional file **2**  Additional file 2: Table S2. The information of the topological properties of a part of nodes

Paper: PMC7890952
